Paper: PMC12801937
Gene lists read by software from the paper's tables and supplementary files (Rummagene). Names were converted to human gene symbols, whatever the organism studied; row order is not kept.

Column: 12967_2025_7533_MOESM2_ESM.docx-0-Gene
Genes (7): GSDMD IL1B NFKB1 GAPDH IL18 NLRP3 CASP1
